Paper: PMC12097399
Source: Rummagene, which extracts columns of genes from supplementary tables. Genes are given as human symbols even where the study used another organism, and not in the table's order.

Column: bb-2024-11249.nxml-Table_S1-Gene
Genes (7): FOSB, GDF15, YBX1, INHBE, NUPR1, GAPDH, EGR1
